Paper: PMC8639817 (part 1 of 2)
Gene lists read by software from the paper's tables and supplementary files (Rummagene). Names were converted to human gene symbols, whatever the organism studied; row order is not kept.

Column: 41598_2021_2658_MOESM1_ESM.xlsx-t-test_NHEK_24h-Gene_names
Caption: test associated with this dataset are presented in the first tab of Supplementary Spreadsheet **S1**  Supplementary Information 1
Genes (1023): A2ML1, AARS1, ABCE1, ABCF1, ABHD14B, ABI1, ACAA1, ACADM, ACADVL, ACAT1, ACAT2, ACLY, ACO2, ACOT13, ACOT7, ACOT9, ACP1, ACSL3, ACTG1, ACTN1, ACTN4, ACTR1A, ACTR2, ACTR3, ACY1, ADH5, ADIRF, ADK, AHCY, AHNAK, AHNAK2, AHSA1, AIFM1, AIMP1, AK1, AK2, AK4, AKR1A1, AKR1B1, ALDH18A1, ALDH1A3, ALDH2, ALDH4A1, ALDH7A1, ALDH9A1, ALDOA, ALDOC, ALYREF, ANGPTL4, ANP32B, ANXA1, ANXA11, ANXA3, ANXA4, ANXA5, ANXA6, ANXA7, ANXA8, AP2B1, APEH, APMAP, APOA1, APP, APRT, ARCN1, ARF4, ARFIP1, ARHGAP1, ARHGDIA, ARHGDIB, ARPC1B, ARPC2, ARPC3, ARPC4, ARPC5, ARPC5L, ATIC, ATOX1, ATP2A2, ATP5F1A, ATP5F1B, ATP5F1C, ATP5F1D, ATP5ME, ATP5PD, ATP5PF, ATP5PO, ATP6V1A, ATP6V1B2, ATP6V1E1, ATP6V1F, ATP6V1G1, BAG3, BAIAP2, BANF1, BLVRA, BLVRB, BRK1, BSG, BTF3, C1QBP, C1orf116, CA2, CACYBP, CALD1, CALML5, CALR, CALU, CAND1, CANX, CAP1, CAPG, CAPN1, CAPN2, CAPNS1, CAPRIN1, CAPZA1, CAPZA2, CAPZB, CARHSP1, CASP1, CASP14, CAST, CAT, CAV1, CAVIN1, CAVIN3, CBR1, CBX3, CCDC6, CCT2, CCT3, CCT4, CCT5, CCT6A, CCT7, CCT8, CD2AP, CD44, CD59, CDA, CDC37, CDC42, CDKN2A, CDV3, CFL1, CFL2, CHORDC1, CHP1, CKAP4, CKMT1A, CLIC1, CLIC4, CLTC, CMPK1, CNDP2, CNN2, CNN3, CNOT12, CNPY2, CNTN1, COL17A1, COMT, COPA, COPB1, COPB2, COPE, COPG1, COPS4, COPS5, COPZ1, CORO1B, CORO1C, COTL1, COX4I1, COX5A, CPNE1, CPNE3, CPOX, CRKL, CRYZ, CS, CSDE1, CSE1L, CSRP1, CSRP2, CSTB, CTNNA1, CTNNA2, CTNNB1, CTNND1, CTPS1, CTSB, CTSC, CTSD, CTSZ, CTTN, CUTA, CYB5R2, CYB5R3, CYCS, DARS1, DAZAP1, DBI, DBN1, DBNL, DCTN1, DCTN2, DCTPP1, DDOST, DDX1, DDX17, DDX39B, DDX3X, DDX5, DDX6, DECR1, DFFA, DGKA, DHX15, DHX9, DIAPH1, DLD, DLST, DNAJA1, DNAJA2, DNAJB1, DNAJB11, DNAJC3, DNM1L, DNM2, DNPH1, DPP3, DPYSL2, DSP, DSTN, DYNC1H1, DYNC1I2, DYNC1LI1, DYNC1LI2, DYNLL1, DYNLRB1, ECH1, ECHS1, ECI1, EEA1, EEF1B2, EEF1D, EEF1G, EEF2, EFTUD2, EHD1, EHD2, EHD4, EIF1, EIF1AX, EIF2AK2, EIF2S1, EIF2S2, EIF3A, EIF3B, EIF3D, EIF3E, EIF3F, EIF3G, EIF3H, EIF3I, EIF3J, EIF3M, EIF4A1, EIF4A2, EIF4B, EIF4G1, EIF4H, EIF5B, EIF6, ELAVL1, ELOC, EML2, ENO1, ERH, ERO1A, ERP29, ERP44, ESD, ESYT1, ETF1, ETFA, ETFB, ETHE1, EZR, F3, FABP5, FAM114A1, FARSA, FARSB, FASN, FAU, FBL, FBLIM1, FBXO2, FDPS, FERMT1, FGFBP1, FH, FHL1, FHL2, FIS1, FKBP1A, FKBP3, FKBP4, FLII, FLNA, FLNB, FN1, FSCN1, FTH1, FTL, FUBP1, FUBP3, FUS, G3BP1, G3BP2, G6PD, GAA, GALE, GANAB, GAPDH, GART, GBE1, GDI1, GDI2, GET3, GIPC1, GLB1, GLO1, GLOD4, GLRX3, GLS, GM2A, GNAI2, GNB1, GNB2, GNPDA1, GNS, GORASP2, GOT1, GOT2, GPD2, GPI, GPNMB, GPX1, GRHPR, GRN, GRPEL1, GSDME, GSN, GSPT1, GSS, GSTK1, GSTO1, GSTP1, GUK1, H1-4, H4C1, HADH, HADHA, HADHB, HARS1, HDGF, HDLBP, HEXB, HINT1, HK1, HLA-A, HMGA1, HMGB1, HMGB3, HMGCS1, HMOX2, HNRNPA0, HNRNPA2B1, HNRNPA3, HNRNPAB, HNRNPC, HNRNPD, HNRNPDL, HNRNPF, HNRNPH1, HNRNPH2, HNRNPH3, HNRNPK, HNRNPL, HNRNPM, HNRNPR, HNRNPU, HNRNPUL1, HNRNPUL2, HPRT1, HPX, HSD17B10, HSD17B4, HSP90AA1, HSP90AB1, HSP90B1, HSPA4, HSPA5, HSPA8, HSPA9, HSPB1, HSPD1, HSPE1, HSPH1, HTRA1, HYOU1, HYPK, IDH1, IDH2, IDH3A, IDH3G, IDI1, IFI16, IGF2BP2, IGFBP7, IL18, IL1RN, ILF2, ILF3, IMMT, IMPDH2, IPO7, IQGAP1, IRF6, ISG15, ITGA2, ITGA3, ITGA5, ITGA6, ITGB1, ITGB4, ITPA, IVL, JPT1, JUP, KARS1, KHDRBS1, KHSRP, KIF5B, KLC1, KLC3, KPNA4, KPNB1, KRT18, KRT6B, LAD1, LAMA3, LAMB3, LAMC2, LAMP2, LAMTOR1, LAMTOR3, LAP3, LASP1, LCP1, LDHA, LDHB, LDLR, LGALS1, LGALS3, LGALS3BP, LGALS7, LIMA1, LMNA, LMNB2, LPP, LPXN, LRRC59, LRRFIP1, LRRFIP2, LSM2, LSM7, LTA4H, LYPLA1, LYPLA2, MACROH2A1, MANF, MAP2K1, MAP4, MAP7D1, MAPK1, MAPK3, MAPRE1, MAT2B, MATR3, MCTS1, MDH1, MDH2, MEMO1, METAP1, MFGE8, MICALL1, MIF, MRPS22, MSN, MTAP, MTHFD1, MTPN, MVD, MVP, MX1, MYCBP, MYDGF, MYH9, MYL6, MYO1B, MYOF, NAA10, NACA, NAGK, NAMPT, NANS, NAP1L1, NAP1L4, NAPA, NARS1, NDRG1, NDUFA5, NDUFA8, NDUFS3, NDUFS8, NEDD8, NHERF1, NIBAN2, NIPSNAP1, NIT1, NIT2, NME1, NME2, NMT1, NONO, NPC2, NPEPPS, NPM1, NPTN, NQO1, NSFL1C, NT5E, NUCB1, NUCLEOLIN, NUDC, NUDT21, NUDT5, NUTF2, NXN, OAT, OGDH, OLA1, OPTN, OSTF1, OTUB1, OXSR1, P4HA1, P4HA2, P4HB, PA2G4, PABPC1, PABPN1, PAFAH1B1, PAFAH1B2, PAFAH1B3, PAICS, PAK2, PALLD, PALM2AKAP2, PARK7, PAWR, PC, PCBP1, PCBP2, PCMT1, PCNA, PCYOX1, PDAP1, PDCD10, PDCD5, PDCD6, PDCD6IP, PDHA1, PDHB, PDIA3, PDIA4, PDIA6, PDLIM1, PDLIM2, PDLIM4, PDLIM5, PDLIM7, PDXK, PEA15, PEBP1, PFDN2, PFDN5, PFDN6, PFKL, PFKP, PFN1, PGAM1, PGD, PGK1, PGLS, PGM1, PHB1, PHB2, PHGDH, PHPT1, PIN1, PIP4K2C, PITPNA, PITPNB, PKM, PKP3, PLBD2, PLEC, PLEK2, PLIN3, PLOD1, PLS3, PML, PNP, PPA1, PPA2, PPIA, PPIB, PPIF, PPM1F, PPP1CA, PPP1CB, PPP1R13L, PPP1R18, PPP1R7, PPP2CA, PPP2R1A, PPP2R2A, PRDX1, PRDX2, PRDX3, PRDX4, PRDX5, PRDX6, PREP, PRKAR1A, PRKAR2A, PRKCSH, PRMT1, PRNP, PRPF19, PSAP, PSMA1, PSMA2, PSMA3, PSMA4, PSMA5, PSMA6, PSMA7, PSMB1, PSMB2, PSMB3, PSMB4, PSMB5, PSMB6, PSMB7, PSMB8, PSMC1, PSMC2, PSMC3, PSMC4, PSMC5, PSMC6, PSMD1, PSMD11, PSMD12, PSMD13, PSMD14, PSMD2, PSMD3, PSMD4, PSMD6, PSMD7, PSMD8, PSME1, PSME2, PSME3, PSMF1, PTBP1, PTGES3, PUF60, PURA, PWP1, PXN, PYGB, PYGL, QDPR, RAB11B, RAB14, RAB1A, RAB21, RAB2A, RAB5C, RAB7A, RAC1, RACK1, RAD23B, RALA, RALY, RAN, RANBP1, RANGAP1, RAP1GDS1, RBBP4, RBBP7, RBM14, RBM3, RBM39, RBMX, RCC1, RCN1, RCN2, RDX, REXO2, RHOA, RNH1, RNPEP, RO60, RPL10, RPL10A, RPL11, RPL12, RPL13, RPL13A, RPL14, RPL15, RPL17, RPL18, RPL18A, RPL21, RPL22, RPL23, RPL23A, RPL24, RPL27, RPL27A, RPL3, RPL30, RPL31, RPL32, RPL35, RPL36, RPL38, RPL4, RPL5, RPL6, RPL7, RPL7A, RPL8, RPL9, RPLP1, RPLP2, RPN1, RPN2, RPS10, RPS11, RPS12, RPS13, RPS14, RPS15, RPS15A, RPS16, RPS17, RPS18, RPS19, RPS2, RPS20, RPS21, RPS23, RPS24, RPS25, RPS28, RPS3, RPS3A, RPS4X, RPS5, RPS6, RPS7, RPS8, RPSA, RRAS, RRBP1, RSU1, RTCB, RTKN, RTN4, RTRAF, RUVBL1, RUVBL2, S100A10, S100A11, S100A13, S100A14, S100A16, S100A2, S100A6, S100A8, S100A9, SACK1H, SAR1A, SBDS, SCFD1, SCP2, SDCBP, SDF2, SDF2L1, SDHA, SEC13, SEC14L2, SEC23A, SEC31A, SEPTIN10, SEPTIN11, SEPTIN7, SEPTIN9, SERBP1, SERPINB1, SERPINB2, SERPINB5, SERPINB6, SERPINB8, SERPINE1, SERPINE2, SERPINH1, SF1, SF3B2, SF3B3, SF3B6, SFN, SFPQ, SGTA, SH3BGRL, SH3BGRL3, SH3GL1, SH3GLB1, SH3KBP1, SHMT2, SKIC8, SKP1, SLC25A6, SLC2A1, SLC3A2, SLIRP, SMS, SNAP29, SNCA, SND1, SNRNP70, SNRPC, SNRPD1, SNRPD2, SNRPD3, SNRPE, SNU13, SNX1, SNX12, SNX3, SNX6, SOD1, SOD2, SORD, SPTAN1, SPTBN1, SQOR, SQSTM1, SRI, SRM, SRP14, SRP72, SRP9, SRSF1, SRSF10, SRSF11, SRSF2, SRSF3, SRSF7, SRSF9, SSB, SSBP1, SSR4, STAM, STAMBP, STAT1, STAU1, STIP1, STK24, STK3, STOML2, STRAP, STX7, SUB1, SUCLG1, SUCLG2, SYNCRIP, TAF15, TAGLN2, TALDO1, TARDBP, TARS1, TAX1BP3, TBCA, TCP1, TES, TF, TFG, TGFBI, TGM2, TIGAR, TJP2, TKT, TLN1, TMED10, TMED9, TMOD3, TMSB10, TMSB4X, TNS4, TOLLIP, TOM1L2, TOR1AIP1, TPD52L2, TPI1, TPM1, TPM3, TPM4, TPP1, TPR, TPT1, TRA2B, TRAP1, TRIM25, TRIM28, TRIM29, TRIP6, TRMT112, TUBA1B, TUBA1C, TUBA4A, TUBB, TUBB2A, TUBB3, TUBB4B, TUBB6, TUBB8, TUFM, TWF1, TWF2, TXN, TXNDC12, TXNDC17, TXNDC5, TXNL1, TXNRD1, TYMP, U2AF2, UAP1, UBA1, UBA6, UBAP2L, UBE2K, UBE2L3, UBE2N, UBE2V1, UBQLN1, UBQLN2, UCHL3, UFD1, UFM1, UGDH, UGGT1, UGP2, UPF1, UQCRC1, UQCRC2, UROD, USO1, USP14, USP5, VARS1, VASP, VAT1, VCL, VCP, VDAC1, VDAC2, VIM, VPS26A, VPS29, VPS35, VPS4B, WARS1, WDR1, WDR77, XRCC5, XRCC6, YAP1, YARS1, YBX1, YBX3, YWHAB, YWHAE, YWHAG, YWHAH, YWHAQ, YWHAZ, ZFP36L2, ZNF185, ZYX

Column: 41598_2021_2658_MOESM1_ESM.xlsx-t-test_NHEK_7_days-Gene_names
Caption: test associated with this dataset are presented in the first tab of Supplementary Spreadsheet **S1**  Supplementary Information 1
Genes (957): A2ML1, AARS1, ABCF1, ABHD14B, ABI1, ACAA1, ACADVL, ACAT1, ACAT2, ACLY, ACO2, ACOT13, ACOT7, ACOT9, ACP1, ACSL3, ACTB, ACTG1, ACTN1, ACTN4, ACTR1A, ACTR2, ACTR3, ACY1, ADH5, ADIRF, ADK, ADPRS, AHCY, AHNAK, AHNAK2, AHSA1, AIFM1, AIMP1, AIMP2, AK1, AK2, AK4, AKR1A1, AKR1B1, AKR1C1, AKR1C3, AKR7A2, ALDH1A1, ALDH1A3, ALDH2, ALDH4A1, ALDH7A1, ALDH9A1, ALDOA, ALDOC, ALOX15B, ANXA1, ANXA11, ANXA3, ANXA4, ANXA5, ANXA6, ANXA7, ANXA8, AP2A1, AP2B1, AP2M1, APEH, APP, APRT, ARCN1, ARHGAP1, ARHGDIA, ARL6IP5, ARL8B, ARPC1A, ARPC1B, ARPC2, ARPC3, ARPC4, ARPC5, ARPC5L, ARSA, ASAH1, ASS1, ATIC, ATL3, ATP1A1, ATP2A2, ATP2B4, ATP5F1A, ATP5F1B, ATP5F1C, ATP5PD, ATP5PF, ATP5PO, ATP6V1A, ATP6V1B2, ATP6V1E1, BAG3, BANF1, BASP1, BCAP31, BLVRA, BLVRB, BOLA2, BSG, BTF3, BZW1, C1QBP, C1orf116, CA2, CALD1, CALML5, CALR, CALU, CAND1, CANX, CAP1, CAPG, CAPN1, CAPN2, CAPNS1, CAPRIN1, CAPZA1, CAPZA2, CAPZB, CARHSP1, CASP1, CASP14, CAST, CAT, CAV1, CAVIN1, CBR1, CBX3, CCT2, CCT3, CCT4, CCT5, CCT6A, CCT7, CCT8, CD44, CD59, CD9, CDA, CDC37, CDC42, CDH1, CDV3, CES2, CFL1, CKAP4, CKB, CKMT1A, CLIC1, CLIC4, CLTB, CLTC, CMPK1, CNBP, CNDP2, CNN2, CNN3, CNOT12, COL17A1, COMT, COPA, COPB1, COPB2, COPE, COPG1, COPZ1, CORO1B, CORO1C, COTL1, CPNE1, CPNE3, CRABP2, CRYAB, CRYZ, CS, CSE1L, CSNK2B, CSRP1, CSRP2, CTNNA1, CTNNB1, CTNND1, CTPS1, CTSB, CTSC, CTSD, CTTN, CYB5R1, CYB5R2, CYB5R3, CYC1, CYFIP1, CYRIB, DARS1, DBN1, DBNL, DCTN1, DCTN2, DCTN4, DDB1, DDOST, DDX1, DDX17, DDX5, DDX6, DECR1, DENR, DGKA, DHRS1, DHRS7, DHX9, DIAPH1, DLD, DNAJA2, DNAJB1, DNM1L, DNM2, DNPH1, DPP3, DPP9, DPYSL2, DSG3, DSP, DST, DSTN, DUSP3, DYNC1H1, DYNC1I2, DYNC1LI2, DYNLL1, ECH1, ECHS1, EEA1, EEF1B2, EEF1D, EEF1G, EEF2, EFTUD2, EGFR, EHD1, EHD2, EHD4, EIF1, EIF1AX, EIF2AK2, EIF2S1, EIF2S2, EIF3A, EIF3B, EIF3D, EIF3E, EIF3F, EIF3I, EIF3L, EIF3M, EIF4A1, EIF4A2, EIF4B, EIF4E, EIF4G1, EIF4H, EIF6, ELOC, EMD, EML2, ENO1, ENOPH1, EPPK1, EPRS1, EPS8L2, ERH, ERO1A, ERP29, ERP44, ESD, ESYT1, ETF1, ETFA, ETFB, ETHE1, EVPL, EZR, F11R, F3, FABP5, FAF2, FAM114A1, FARSA, FARSB, FASN, FBLIM1, FBXO2, FDPS, FERMT1, FH, FHL1, FHL2, FKBP1A, FKBP3, FKBP4, FLII, FLNA, FLNB, FN1, FSCN1, FUBP1, FUBP3, G3BP1, G3BP2, G6PD, GAA, GALE, GANAB, GAPDH, GART, GBE1, GCLC, GCN1, GDI1, GDI2, GET3, GLB1, GLO1, GLOD4, GLRX3, GLS, GM2A, GMPR2, GNAI2, GNAS, GNB1, GNB2, GNG12, GNS, GORASP2, GOT1, GPD2, GPI, GPNMB, GPX1, GRHPR, GRN, GRPEL1, GSDME, GSN, GSPT1, GSTK1, GSTM3, GSTO1, GSTP1, GUK1, GYS1, H1-0, H4C1, HADH, HADHA, HADHB, HARS1, HDGF, HDLBP, HEXB, HIBADH, HINT1, HK1, HLA-A, HLA-B, HMOX2, HNRNPA2B1, HNRNPA3, HNRNPAB, HNRNPC, HNRNPD, HNRNPDL, HNRNPF, HNRNPH1, HNRNPH2, HNRNPK, HNRNPL, HNRNPM, HNRNPU, HNRNPUL2, HPRT1, HSD17B10, HSD17B12, HSD17B4, HSP90AA1, HSP90AB1, HSP90B1, HSPA4, HSPA5, HSPA8, HSPA9, HSPB1, HSPD1, HSPE1, HSPH1, HTRA1, HUWE1, HYOU1, IARS1, IARS2, IDH1, IDH2, IGF2BP2, IGF2BP3, IL18, IL1RN, ILF3, IMMT, IMPDH2, IPO7, IQGAP1, IRF6, ITGA2, ITGA3, ITGA5, ITGA6, ITGB1, ITGB4, ITPR3, IVL, JPT1, JUP, KARS1, KHSRP, KIF5B, KPNA4, KPNB1, KRT15, KRT18, KRT19, KRT6B, KTN1, LAD1, LAMA3, LAMB3, LAMC2, LAMP1, LAMP2, LAMTOR5, LAP3, LARS1, LASP1, LDHA, LDHB, LETM1, LGALS1, LGALS3, LGALS3BP, LGALS7, LIMA1, LMNA, LMNB2, LONP1, LPP, LPXN, LRRC59, LRRFIP1, LTA4H, LYPLA1, LYPLA2, MACF1, MACROH2A1, MAOA, MAP2K2, MAP4, MAP7D1, MAPK1, MAPK3, MAPRE1, MARCKS, MAT2A, MAVS, MCTS1, MDH1, MDH2, ME1, MEAK7, METAP1, MFGE8, MICALL1, MIF, MPRIP, MSN, MT1X, MTAP, MTDH, MTHFD1, MTPN, MVD, MVP, MX1, MYDGF, MYH10, MYH14, MYH9, MYL6, MYO18A, MYO1B, MYO1C, MYO5A, MYO6, MYOF, NACA, NAGK, NAMPT, NANS, NAP1L1, NAP1L4, NAPA, NARS1, NDRG1, NEDD8, NIBAN2, NIPSNAP1, NIT1, NIT2, NME1, NME2, NMT1, NONO, NOP58, NPC2, NPEPPS, NPM1, NQO1, NSFL1C, NT5C2, NT5E, NUCLEOLIN, NUTF2, NXN, OAS3, OAT, OCIAD2, OGA, OGDH, OLA1, OPTN, OSTF1, OTUB1, OXCT1, P4HB, PA2G4, PABPC1, PAFAH1B1, PAFAH1B2, PAFAH1B3, PAICS, PAK2, PALLD, PARK7, PAWR, PC, PCBP1, PCBP2, PCMT1, PCYOX1, PDCD5, PDCD6, PDCD6IP, PDHB, PDIA3, PDIA4, PDIA6, PDLIM1, PDLIM2, PDLIM4, PDLIM5, PDLIM7, PDXK, PEA15, PEBP1, PFDN2, PFKL, PFKP, PFN1, PFN2, PGAM1, PGD, PGK1, PGLS, PGM1, PHB1, PHB2, PHGDH, PHPT1, PICALM, PIP4K2C, PKM, PKP1, PKP3, PLAA, PLCD1, PLEC, PLIN3, PLS3, PML, PMPCB, PNP, PNPO, PPA1, PPA2, PPIA, PPIB, PPIF, PPL, PPME1, PPP1R12A, PPP1R13L, PPP1R7, PPP2CA, PPP2R1A, PPP2R2A, PPP5C, PRDX1, PRDX2, PRDX3, PRDX5, PRDX6, PREP, PRKAR2A, PRKCSH, PRMT5, PSAP, PSMA1, PSMA2, PSMA3, PSMA4, PSMA5, PSMA6, PSMA7, PSMB1, PSMB2, PSMB4, PSMB5, PSMB6, PSMC1, PSMC2, PSMC3, PSMC4, PSMC5, PSMC6, PSMD1, PSMD10, PSMD11, PSMD12, PSMD13, PSMD14, PSMD2, PSMD3, PSMD4, PSMD5, PSMD6, PSMD7, PSMD9, PSME1, PSME2, PTBP1, PTPA, PTPN1, PTRH2, PURA, PXN, PYGB, PYGL, QDPR, RAB10, RAB14, RAB1A, RAB21, RAB2A, RAB5C, RAB7A, RAC2, RACK1, RAD23B, RAN, RANBP1, RANGAP1, RAP1GDS1, RARS1, RBBP4, RBM14, RCN1, RDX, RHOA, RHOC, RIC8A, RNH1, RNPEP, RPE, RPL10, RPL10A, RPL11, RPL12, RPL13, RPL13A, RPL14, RPL15, RPL17, RPL18, RPL18A, RPL19, RPL21, RPL22, RPL23, RPL23A, RPL24, RPL27, RPL27A, RPL29, RPL3, RPL30, RPL32, RPL34, RPL35, RPL37A, RPL38, RPL4, RPL5, RPL6, RPL7, RPL7A, RPL8, RPL9, RPLP1, RPLP2, RPN1, RPN2, RPS10, RPS11, RPS12, RPS13, RPS14, RPS15, RPS15A, RPS16, RPS17, RPS18, RPS19, RPS2, RPS20, RPS21, RPS23, RPS24, RPS25, RPS27, RPS28, RPS3, RPS3A, RPS4X, RPS5, RPS6, RPS7, RPS8, RPSA, RRAS, RRBP1, RTCB, RTKN, RTN4, RTRAF, RUFY1, RUVBL1, RUVBL2, S100A10, S100A11, S100A13, S100A14, S100A16, S100A2, S100A6, S100A8, S100A9, SACK1H, SBDS, SCARB2, SCFD1, SCP2, SDHA, SEC13, SEC14L2, SEC22B, SEC23A, SEC24C, SEPTIN11, SEPTIN7, SEPTIN8, SEPTIN9, SERBP1, SERPINB1, SERPINB13, SERPINB2, SERPINB5, SERPINB6, SERPINB8, SERPINE2, SERPINH1, SFN, SFPQ, SFXN3, SGTA, SH3BGRL3, SH3KBP1, SHMT2, SKP1, SLC16A1, SLC25A11, SLC25A5, SLC25A6, SLC2A1, SLC39A7, SLC3A2, SLK, SMS, SND1, SNX3, SNX6, SOD1, SORD, SPRR1A, SPRR1B, SPTAN1, SPTBN1, SQOR, SQSTM1, SRI, SRM, SRSF1, SRSF2, SRSF3, SRSF7, SSB, SSBP1, STAMBP, STAT1, STIP1, STK24, STOML2, STRAP, STX7, STXBP2, SUCLG1, SUCLG2, SVIL, SYNCRIP, TACSTD2, TAGLN2, TALDO1, TAP1, TAPBP, TARDBP, TARS1, TBCA, TBCB, TCP1, TECR, TES, TFG, TFRC, TGFBI, TGM2, TIGAR, TKT, TLN1, TMED10, TMEM40, TMOD3, TMSB4X, TNPO1, TNS4, TOM1L2, TOR1AIP1, TPD52, TPD52L2, TPI1, TPM1, TPM3, TPM4, TPP1, TPT1, TRIM25, TRIM28, TRIM29, TRIP6, TTLL12, TUBA1B, TUBA1C, TUBA4A, TUBB, TUBB2A, TUBB3, TUBB4B, TUBB6, TUBB8, TUFM, TWF1, TWF2, TXN, TXNDC17, TXNDC5, TXNL1, TYMP, U2AF2, UAP1, UBA1, UBA6, UBAP2L, UBE2M, UBQLN2, UBR4, UCHL1, UCHL3, UFM1, UGP2, UPP1, USO1, USP14, USP5, USP9X, VAMP3, VAPA, VARS1, VASP, VAT1, VCL, VCP, VDAC1, VDAC2, VIM, VPS26A, VPS28, VPS29, VPS35, VPS4B, VWA5A, WARS1, WDR1, WDR77, XPNPEP1, XRCC5, YAP1, YARS1, YBX1, YWHAB, YWHAE, YWHAG, YWHAH, YWHAQ, YWHAZ, ZNF185, ZYX

Column: 41598_2021_2658_MOESM1_ESM.xlsx-t-test_HaCaT_24h-Gene_names
Caption: test associated with this dataset are presented in the first tab of Supplementary Spreadsheet **S1**  Supplementary Information 1
Genes (1374): AAMP, AARS1, ABCE1, ABCF1, ABCF2, ABI1, ACAP1, ACAT2, ACIN1, ACLY, ACOT7, ACP1, ACTG1, ACTL6A, ACTN1, ACTN4, ACTR2, ACTR3, ADAR, ADH5, ADIRF, ADISSP, ADK, ADNP, ADRM1, ADSL, ADSS2, AFAP1L2, AHCY, AHNAK, AHNAK2, AHSA1, AIMP1, AIMP2, AIP, AK1, AK2, AKR1A1, AKR1B1, AKR1C2, AKR7A2, ALDH1A3, ALDH9A1, ALDOA, ALDOC, ALYREF, ANLN, ANP32A, ANP32B, ANP32E, ANXA1, ANXA11, ANXA3, ANXA4, ANXA5, ANXA7, ANXA8L1, AP1B1, AP2B1, AP2M1, AP3D1, APEH, APEX1, API5, APRT, ARCN1, ARF4, ARF5, ARFGAP1, ARFGAP2, ARHGAP1, ARHGDIA, ARHGDIB, ARPC1B, ARPC2, ARPC3, ARPC4, ARPC5, ARPC5L, ASNS, ASS1, ATG3, ATIC, ATP1A1, ATP5F1A, ATP5F1B, ATP6V1A, ATP6V1B2, ATP6V1E1, ATP6V1G1, ATP6V1H, ATXN10, ATXN2L, B2M, BAG2, BAG3, BAG6, BAIAP2, BAIAP2L1, BANF1, BASP1, BAX, BCAM, BCAS2, BCCIP, BCLAF1, BICD2, BID, BLVRA, BLVRB, BOLA2, BOP1, BRIX1, BSG, BTF3, BTF3L4, BUB3, BUD31, BZW1, BZW2, C1QBP, C1orf116, CA2, CACYBP, CAD, CALR, CALU, CAND1, CAP1, CAPG, CAPN1, CAPN2, CAPNS1, CAPRIN1, CAPZA1, CAPZA2, CAPZB, CARHSP1, CARM1, CARS1, CAST, CAT, CAV1, CAVIN1, CAVIN3, CBFB, CBR1, CBR3, CBX3, CCAR1, CCAR2, CCDC124, CCDC50, CCDC6, CCDC86, CCT2, CCT3, CCT4, CCT5, CCT6A, CCT7, CCT8, CD109, CD2AP, CD2BP2, CD44, CD9, CDA, CDC20, CDC37, CDC42, CDC5L, CDC73, CDH1, CDK1, CDV3, CELF1, CETN2, CFL1, CHCHD3, CHD4, CHERP, CHLSN, CHMP1A, CHMP4B, CHORDC1, CHTOP, CIAO1, CIAPIN1, CIRBP, CKAP5, CKMT1A, CKS1B, CLIC1, CLIC4, CLINT1, CLIP1, CLNS1A, CLTB, CLTC, CLUH, CMPK1, CNBP, CNDP2, CNN2, CNN3, CNOT12, CNPY2, COASY, COMT, COPA, COPB1, COPB2, COPE, COPG1, COPS2, COPS3, COPS4, COPS5, COPS8, COPZ1, CORO1B, CORO1C, COTL1, COX17, COX5A, COX6B1, CPNE1, CPNE3, CPOX, CPSF6, CRABP2, CRIP1, CRIP2, CRKL, CRYZ, CS, CSDE1, CSE1L, CSNK1A1, CSNK2A2, CSNK2B, CSRP1, CSRP2, CSTB, CSTF1, CSTF2, CTBP1, CTNNA1, CTNNA2, CTNNB1, CTNND1, CTPS1, CTSB, CTSD, CTTN, CUL4A, CUTA, CWC15, CYB5A, CYCS, CYFIP1, DARS1, DAZAP1, DBNL, DCPS, DCTN1, DCTN2, DCTPP1, DDB1, DDI2, DDX1, DDX17, DDX18, DDX19A, DDX21, DDX27, DDX39A, DDX39B, DDX42, DDX46, DDX47, DDX5, DDX54, DDX56, DDX6, DEK, DENR, DFFA, DHX15, DHX9, DIAPH1, DKC1, DNAJA1, DNAJA2, DNAJB1, DNAJB11, DNAJC7, DNAJC8, DNAJC9, DNM1L, DNM2, DNPEP, DNPH1, DNTTIP2, DOHH, DPP3, DPY30, DPYSL2, DPYSL3, DRAP1, DRG1, DSG2, DSP, DSTN, DUT, DYNC1H1, DYNC1I2, DYNC1LI2, DYNLL1, DYNLL2, DYNLRB1, EBNA1BP2, ECHS1, ECPAS, EDC4, EDF1, EEA1, EEF1A2, EEF1B2, EEF1D, EEF1E1, EEF1G, EEF2, EFHD2, EFTUD2, EGFR, EHD1, EHD2, EHD4, EIF1, EIF2A, EIF2AK2, EIF2S1, EIF2S2, EIF3A, EIF3B, EIF3D, EIF3E, EIF3F, EIF3G, EIF3H, EIF3I, EIF3J, EIF3K, EIF3L, EIF3M, EIF4A1, EIF4A3, EIF4B, EIF4G1, EIF4G2, EIF4H, EIF5, EIF5A, EIF5B, EIF6, ELAC2, ELAVL1, ELOB, ELOC, EMG1, ENAH, ENO1, ENSA, EPB41L1, EPPK1, EPRS1, EPS8L2, ERH, ERP29, ERP44, ESD, ETF1, ETFA, EVPL, EWSR1, EXOSC1, EXOSC4, EXOSC5, EXOSC6, EXOSC7, EZR, FABP5, FADD, FAM120A, FARSA, FARSB, FASN, FAU, FBL, FBLIM1, FDPS, FEN1, FERMT1, FH, FHL2, FIS1, FKBP1A, FKBP3, FKBP4, FLII, FLNA, FLNB, FSCN1, FTSJ3, FUBP1, FUBP3, FUS, FXR1, FXR2, G3BP1, G3BP2, G6PD, GALE, GANAB, GAPDH, GAR1, GART, GATAD2A, GATAD2B, GCLM, GCN1, GDI1, GDI2, GET3, GFPT1, GFUS, GGCT, GIGYF2, GIPC1, GLO1, GLOD4, GLRX3, GMFB, GMPS, GNB1, GNB2, GNL2, GNL3, GNPDA1, GOLGA2, GORASP2, GOT1, GOT2, GPI, GPKOW, GRB2, GRN, GRWD1, GSPT1, GSR, GSS, GSTO1, GSTP1, GTF2F1, GTF2I, GTPBP4, H1-0, H1-1, H1-10, H1-2, H1-4, H1-5, H4C1, HARS1, HAT1, HCFC1, HDAC1, HDAC2, HDGF, HDLBP, HEBP1, HINT1, HLA-A, HLA-B, HMBS, HMGA1, HMGA2, HMGB1, HMGB2, HMGB3, HMGCS1, HMGN2, HNRNPA0, HNRNPA2B1, HNRNPA3, HNRNPAB, HNRNPD, HNRNPDL, HNRNPF, HNRNPH1, HNRNPH2, HNRNPH3, HNRNPK, HNRNPL, HNRNPM, HNRNPR, HNRNPU, HNRNPUL1, HNRNPUL2, HPRT1, HSBP1, HSD17B10, HSD17B4, HSP90AA1, HSP90AB1, HSP90B1, HSPA2, HSPA4, HSPA5, HSPA8, HSPA9, HSPB1, HSPBP1, HSPD1, HSPE1, HSPH1, HTATIP2, HTATSF1, HUWE1, HYOU1, HYPK, IARS1, IDH1, IFI16, IFIT3, IGBP1, IGF2BP2, IGF2BP3, IK, IL18, IL1RN, ILF2, ILF3, IMPDH1, IMPDH2, INF2, IPO4, IPO5, IPO7, IQGAP1, IRF2BP2, IRF6, ITGA6, ITGB4, ITPA, IVL, JPT1, JUP, KARS1, KCTD12, KHDRBS1, KHSRP, KIF5B, KIFC1, KLC1, KPNA2, KPNA3, KPNA4, KPNB1, KRT18, LAD1, LAMA3, LAMB3, LAMP1, LAMP2, LANCL2, LAP3, LARP1, LARP4, LARS1, LASP1, LDHA, LDHB, LGALS1, LGALS3, LGALS7, LIMA1, LMNA, LMNB1, LMNB2, LRRC47, LRRFIP1, LSM2, LSM7, LSM8, LTA4H, LUC7L2, LUZP1, LYPLA1, LYPLA2, MACROH2A1, MAGOH, MAP2K1, MAP4, MAPK1, MAPK14, MAPRE1, MAPRE2, MARCKS, MARCKSL1, MAT2A, MAT2B, MATR3, MBNL1, MCM2, MCM3, MCM4, MCM5, MCM6, MCM7, MCTS1, MDH1, MDH2, ME1, MEAK7, MESD, METAP1, METAP2, MFAP1, MICALL1, MIF, MISP, MIX23, MLF2, MPHOSPH10, MRE11, MRI1, MRPL12, MRTO4, MSH2, MSN, MT1E, MTA2, MTAP, MTHFD1, MTPN, MTREX, MVP, MYBBP1A, MYCBP, MYDGF, MYG1, MYH14, MYH9, MYL6, MYO1B, MYO1C, MYO1E, MYOF, NAA15, NAA50, NACA, NAMPT, NANS, NAP1L1, NAP1L4, NAPA, NARS1, NASP, NAT10, NCAPH, NCBP1, NCKAP1, NCOA5, NDRG1, NDUFA8, NEDD8, NELFE, NHERF1, NHP2, NIBAN2, NIFK, NIT2, NLE1, NLN, NME1, NMT1, NOB1, NOLC1, NONO, NOP2, NOP56, NOP58, NOSIP, NPC2, NPEPPS, NPLOC4, NPM1, NPM3, NQO1, NSFL1C, NSUN2, NT5DC1, NTMT1, NUCLEOLIN, NUDC, NUDCD1, NUDCD2, NUDT21, NUDT5, NUFIP2, NUMA1, NUP153, NUP155, NUP188, NUP214, NUP35, NUP37, NUP43, NUP50, NUP62, NUP88, NUP93, NUP98, NUTF2, NXN, OAT, OGFOD1, OGFR, OGT, OLA1, OSTF1, OTUB1, P4HB, PA2G4, PABPC1, PABPC4, PABPN1, PACSIN2, PACSIN3, PAFAH1B1, PAFAH1B2, PAFAH1B3, PAICS, PAK2, PARK7, PARP1, PAWR, PBDC1, PBK, PCBP1, PCBP2, PCLAF, PCMT1, PCNA, PCNP, PCYT1A, PDAP1, PDCD5, PDCD6, PDCD6IP, PDIA3, PDIA4, PDIA6, PDLIM1, PDLIM2, PDLIM4, PDLIM5, PDLIM7, PDXK, PEA15, PEBP1, PELP1, PES1, PFAS, PFDN1, PFDN2, PFDN5, PFDN6, PFKL, PFKM, PFKP, PFN1, PGAM1, PGD, PGK1, PGLS, PHB1, PHB2, PHF5A, PHF6, PHGDH, PHPT1, PICALM, PIN1, PIN4, PIR, PITHD1, PITPNB, PKM, PKP1, PKP2, PKP3, PLEC, PLIN3, PLPBP, PLS3, PML, PNN, PNP, POLD3, POLE3, POLR1C, POLR1G, POLR2C, POLR2E, PPA1, PPIA, PPIB, PPIH, PPIL1, PPIL4, PPL, PPM1G, PPME1, PPP1CA, PPP1CB, PPP1CC, PPP1R12A, PPP1R13L, PPP1R14B, PPP1R18, PPP1R7, PPP1R8, PPP2CA, PPP2R1A, PPP2R1B, PPP2R2A, PPP5C, PQBP1, PRDX1, PRDX2, PRDX3, PRDX4, PRDX5, PRDX6, PRKCI, PRKCSH, PRKDC, PRMT1, PRMT5, PRPF19, PRPF4, PRPF40A, PRPF6, PRPF8, PRPS1, PRPS2, PRPSAP2, PRRC2C, PSAP, PSAT1, PSMA1, PSMA2, PSMA3, PSMA4, PSMA5, PSMA6, PSMA7, PSMB1, PSMB2, PSMB3, PSMB4, PSMB5, PSMB6, PSMB7, PSMB8, PSMB9, PSMC1, PSMC2, PSMC3, PSMC4, PSMC5, PSMC6, PSMD1, PSMD11, PSMD12, PSMD13, PSMD14, PSMD2, PSMD3, PSMD4, PSMD5, PSMD6, PSMD7, PSMD8, PSMD9, PSME1, PSME2, PSME3, PSME3IP1, PSMG1, PSPC1, PTBP1, PTBP3, PTGES2, PTGES3, PTMA, PTPA, PUF60, PURB, PUS7, PWP1, PXN, PYCARD, PYGB, PYGL, PYM1, QKI, RAB14, RAB21, RAB5C, RACK1, RAD23B, RAD50, RAE1, RALA, RALY, RAN, RANBP1, RANBP2, RANBP3, RANGAP1, RAP1B, RARS1, RAVER1, RBBP4, RBBP7, RBM12, RBM14, RBM15, RBM22, RBM25, RBM3, RBM39, RBM4, RBM8A, RBX1, RCC1, RCC2, RCN1, RDX, RECQL, REXO2, RFC2, RFC3, RFC4, RHOA, RMDN1, RNF20, RNH1, RNPEP, RNPS1, RPA1, RPA2, RPA3, RPE, RPF2, RPL10, RPL10A, RPL11, RPL12, RPL13, RPL13A, RPL14, RPL15, RPL17, RPL18, RPL18A, RPL19, RPL21, RPL22, RPL23, RPL23A, RPL24, RPL26, RPL27, RPL27A, RPL28, RPL29, RPL3, RPL30, RPL31, RPL32, RPL34, RPL35, RPL35A, RPL36, RPL37A, RPL38, RPL4, RPL5, RPL6, RPL7, RPL7A, RPL8, RPL9, RPLP1, RPLP2, RPRD1B, RPS10, RPS11, RPS12, RPS13, RPS14, RPS15, RPS15A, RPS16, RPS17, RPS18, RPS19, RPS2, RPS20, RPS21, RPS23, RPS24, RPS25, RPS28, RPS3, RPS3A, RPS4X, RPS5, RPS6, RPS6KA1, RPS7, RPS8, RPS9, RPSA, RRBP1, RRM1, RRM2, RRP1, RRP12, RRP9, RRS1, RSL1D1, RSU1, RTCB, RTF2, RTRAF, RUVBL1, RUVBL2, S100A10, S100A11, S100A13, S100A14, S100A16, S100A2, S100A6, SACK1H, SAE1, SAFB, SAFB2, SAR1A, SARNP, SART1, SART3, SBDS, SCFD1, SCP2, SCRN1, SDCBP, SEC13, SEC16A, SEC23B, SEC24C, SEPHS1, SEPTIN11, SEPTIN7, SEPTIN8, SEPTIN9, SERBP1, SERPINB1, SERPINB13, SERPINB2, SERPINB5, SERPINB6, SERPINH1, SF1, SF3A1, SF3A2, SF3A3, SF3B1, SF3B2, SF3B3, SF3B4, SF3B5, SF3B6, SFN, SFPQ, SGTA, SH3BGRL3, SH3BP1, SH3GL1, SH3GLB2, SHMT1, SHMT2, SKIC8, SKP1, SLC3A2, SLC4A1AP, SLC7A5, SLK, SMARCE1, SMC1A, SMC2, SMC3, SMC4, SMN1, SMNDC1, SMS, SMU1, SNAP29, SND1, SNRNP200, SNRNP40, SNRNP70, SNRPA, SNRPA1, SNRPC, SNRPD1, SNRPD2, SNRPD3, SNRPE, SNRPF, SNU13, SNW1, SNX1, SNX12, SNX3, SNX6, SOD1, SOD2, SON, SORD, SOX15, SPATS2L, SPTAN1, SPTBN1, SQSTM1, SRI, SRM, SRP14, SRP68, SRP72, SRP9, SRRM1, SRRM2, SRRT, SRSF1, SRSF10, SRSF11, SRSF2, SRSF3, SRSF5, SRSF6, SRSF7, SRSF9, SSB, SSBP1, SSNA1, SSRP1, ST14, STAT3, STAU1, STIP1, STK24, STMN1, STRAP, STUB1, SUB1, SUGT1, SUMO1, SUMO2, SUPT16H, SUPT5H, SURF6, SWAP70, SYNCRIP, SYNE1, SZRD1, TACSTD2, TAF15, TAGLN2, TALDO1, TARDBP, TARS1, TAX1BP3, TBCA, TBL1XR1, TBL3, TCEA1, TCERG1, TCOF1, TCP1, TERF2IP, TES, TFG, TFRC, TGFBI, THOP1, THRAP3, THUMPD1, THYN1, TIAL1, TIMM13, TIMM8A, TIMM9, TIPRL, TJP1, TJP2, TK1, TKT, TLN1, TMOD3, TMPO, TMSB4X, TNC, TNPO1, TOLLIP, TOM1L2, TOMM34, TOP1, TP53, TP53BP1, TP63, TPD52, TPD52L2, TPI1, TPM1, TPM3, TPM4, TPP2, TPR, TPT1, TPX2, TRA2A, TRA2B, TRAFD1, TRIM16, TRIM25, TRIM28, TRIM29, TRIP10, TRIP6, TRIR, TRMT112, TRMT6, TRMT61A, TSLIG3B, TSN, TSNAX, TSR1, TTC1, TTLL12, TUBA1B, TUBA1C, TUBA4A, TUBB, TUBB2B, TUBB3, TUBB4B, TUBB6, TUBB8, TUFM, TWF1, TWF2, TXLNA, TXN, TXNDC17, TXNDC5, TXNL1, TXNRD1, U2AF2, U2SURP, UAP1, UBA1, UBA2, UBA5, UBAP2L, UBE2C, UBE2I, UBE2L3, UBE2M, UBE2T, UBE2V1, UBE2Z, UBQLN1, UBTF, UBXN1, UCHL3, UCHL5, UCK2, UFD1, UFM1, UGDH, UGP2, UHRF1, UMPS, UNC45A, UPF1, UPP1, USO1, USP10, USP14, USP5, USP7, UTP14A, VARS1, VASP, VAT1, VBP1, VCL, VCP, VDAC1, VDAC2, VPS26A, VPS29, VPS35, VPS4B, VRK1, VSNL1, VTA1, WARS1, WASF2, WDR1, WDR12, WDR18, WDR5, WDR74, WDR77, XPO1, XPO5, XRCC5, XRCC6, XRN2, YAP1, YARS1, YBX1, YBX3, YLPM1, YTHDF2, YWHAB, YWHAE, YWHAG, YWHAH, YWHAQ, YWHAZ, YY1, ZC3H14, ZC3H15, ZC3H18, ZC3H4, ZC3HAV1, ZFP91, ZNF207, ZNF326, ZNF622, ZNRD2, ZPR1, ZRANB2, ZYX
